Source: Rummagene, which extracts columns of genes from supplementary tables. Genes are given as human symbols even where the study used another organism, and not in the table's order.

Genes (721): AAR2, ABCA12, ABCB8, ABCF3, ABCG5, ABHD10, ABHD11, ABHD12, ACADM, ACOT12, ACP2, ACP6, ACSBG1, ADAD2, ADAM15, ADAMTS1, ADAMTS20, ADAMTSL1, ADARB1, ADD1, ADGRB3, ADGRG2, ADPRH, ADPRM, AIRE, AKAP6, AKAP9, ALDH3A1, ALDH5A1, AMBP, ANKFY1, ANKRD12, ANKS3, ANKS6, ANP32E, AOAH, AP4E1, APBB1, APBB3, APOB, APOD, APRT, APTX, ARHGAP32, ARHGAP44, ARHGEF10L, ARHGEF16, ARID4A, ARMC9, ASAP1, ASAP3, ASB9, ASH1L, ATAD5, ATIC, ATM, ATP10B, ATP2B4, ATP6AP1, ATXN1, ATXN2L, B4GALNT3, BACE2, BAG4, BAIAP2L1, BAZ2B, BCO1, BFSP2, BLTP3A, BMP5, BNC1, BRD1, BRD10, BRICD5, BRINP2, BSN, BUB1, C10orf105, C11orf87, C16orf86, C8B, CAPN15, CASKIN1, CASQ1, CBLIF, CC2D1B, CCDC14, CCDC15, CCDC171, CCDC172, CCIN, CCM2, CCNA1, CCP110, CCSER1, CD151, CD163, CD40, CD83, CD93, CDCA7L, CDH17, CEBPE, CENPC, CEP290, CEP57, CEP89, CFAP251, CFAP299, CFAP410, CFAP65, CHAF1B, CHMP2A, CHMP4B, CHRM5, CHST12, CNGA4, CNMD, CNNM3, CNNM4, COG6, COL12A1, COL14A1, COL15A1, COL27A1, COL4A2, COL5A2, COL6A6, CORO1A, COX15, CPT1B, CPT2, CSF2, CST6, CTNNAL1, CTSA, CUBN, CUL4A, CUX2, CX3CR1, CYP17A1, CYP1A1, CYP4F22, CYP4V2, DAGLB, DALRD3, DBF4, DBH, DCAF17, DCBLD2, DCHS1, DCHS2, DDX20, DHTKD1, DHX34, DHX35, DICER1, DIPK2B, DISP2, DLG5, DLL1, DNAJB1, DOCK10, DOK2, DPP10, DPP3, DPYS, DRAM1, DRC2, DRC7, DSP, DTYMK, DYNC2I1, ECE1, ECHS1, EEA1, EGFR, EHHADH, EIF2B2, EIF2B3, ELK4, ELL2, ELOVL6, EMC1, EME1, EML1, ENPP6, ENTPD5, EPB42, EPG5, ERGIC1, ERN2, EVC2, EVPL, EXD1, EXO1, F11R, F13A1, FABP2, FADS6, FAM117A, FAM149B1, FAM151A, FAM81B, FAM91A1, FASTKD4, FAT4, FBH1, FBN2, FBXL18, FBXO34, FBXO47, FECH, FETUB, FGL2, FIP1L1, FKTN, FMR1, FNDC7, FNIP2, FOXF1, FOXM1, FRY, FUCA1, FUS, FYB1, G6PC3, GAA, GABPB2, GABRA6, GAL3ST3, GANAB, GAS6, GCC2, GDPD3, GEMIN8, GET4, GLP1R, GOLGA1, GOLGB1, GP2, GPAT2, GPATCH8, GPBP1, GPD1, GPD2, GPR176, GPR83, GRAMD1A, GRIP2, GSAP, HADHA, HCFC2, HECA, HELB, HFM1, HHIPL1, HIVEP2, HPSE, HR, HROB, HSPG2, HTATSF1, HTRA2, IGDCC4, IGF1R, IGF2, IGF2R, IGFBP6, IGSF3, IHO1, IKBKG, IKZF1, IL17RC, IL20RB, IL22RA2, IL5RA, ILKAP, INO80D, IPO4, IQCN, IQGAP3, ISG20L2, ISLR2, ITGA4, ITGB5, ITIH2, JADE3, KAT14, KCNH3, KCNK10, KDM3B, KIAA0586, KIAA1549, KIF11, KIF20A, KLF1, KLF11, KLHDC4, KLK6, KMT2A, KMT2C, KYAT3, KYNU, LACTB, LAMA2, LAMA3, LAMA4, LARS2, LBR, LCA5, LCT, LDLRAD3, LDLRAP1, LEPR, LIG3, LIPH, LMBRD1, LMOD3, LMTK2, LMTK3, LOX, LRBA, LRIG3, LRP8, LRRC42, LRRC59, LRSAM1, LRWD1, LSG1, LYAR, LYST, MADD, MAGI3, MAMDC2, MAML1, MAP1A, MAP3K12, MAP3K4, MAP7, MASP2, MASTL, MBOAT7, MCM3AP, MCM8, MCMDC2, MDM2, MEAK7, MED12L, MED14, MEGF10, MEGF6, MELK, MERTK, METTL25B, METTL3, MIDEAS, MIEF2, MISO1, MLLT6, MLXIP, MMP11, MMRN1, MOB3C, MOCOS, MREG, MRPL44, MRPS35, MRTFA, MRTFB, MSH4, MTCL1, MTMR12, MTMR4, MTMR9, MUS81, MYBBP1A, MYBPC2, MYO18B, MYO9A, MYPN, NBEA, NCKAP5L, NCOA6, NDC1, NDUFB5, NEIL2, NFKBIL1, NHSL1, NIBAN1, NKAPD1, NLRP3, NOD1, NOD2, NOL11, NOS2, NOTCH2, NOTCH4, NPHP4, NRAP, NRDE2, NT5C3A, NUGGC, NUMB, NUP133, NUP160, NUP188, NUP205, NUTM1, OGDHL, OLFM4, ORC2, ORC3, ORC4, OXGR1, OXNAD1, PAICS, PALD1, PAPPA, PAPPA2, PAQR5, PARD6A, PARD6B, PARP12, PARP14, PATJ, PCDH12, PCNX4, PCYOX1, PDCD6IP, PDE10A, PDE6A, PDIA5, PDXDC1, PELP1, PGLYRP2, PGM2L1, PHF3, PHLPP2, PIK3C2B, PIP4P2, PKD1, PKHD1, PLAA, PLB1, PLGRKT, PMFBP1, PNLDC1, POC1B, POLN, POLR3B, POLR3E, POSTN, PPA2, PPOX, PPP1R12A, PPP1R13B, PPP6R1, PRAG1, PRDM13, PRDM16, PREPL, PREX1, PRF1, PRIMPOL, PROS1, PROX2, PRR14L, PRRC2A, PRRC2C, PRRG1, PSAT1, PSMB1, PSMD13, PSPN, PTER, PTGR1, PTPN22, PUS10, PXMP4, QTRT2, RAB33A, RALGAPA2, RAPGEF1, RARS2, RASGRP4, RB1CC1, RBM44, RBM48, RBP3, RCAN3, RCC1L, RD3, RELCH, RESF1, RFX2, RFXANK, RGS18, RIC1, RIC3, RIF1, RNF17, RNF182, RNF43, RNFT2, ROBO2, ROS1, RPAIN, RPGRIP1L, RPN2, RRBP1, RTTN, SACK1B, SAMD11, SARDH, SBF1, SCAF11, SCARB1, SCCPDH, SCFD2, SCN10A, SCP2, SCUBE1, SCYL3, SDF4, SDK1, SDR42E1, SDR9C7, SDSL, SEC16A, SENP1, SENP6, SERPINA6, SERPINE1, SESN2, SFTPC, SFXN1, SH3BP1, SH3BP5, SHARPIN, SHOC1, SI, SIM1, SIRT6, SLC10A6, SLC16A14, SLC16A4, SLC17A5, SLC25A17, SLC25A35, SLC26A2, SLC26A7, SLC26A9, SLC27A2, SLC27A6, SLC2A2, SLC30A1, SLC33A2, SLC36A2, SLC38A8, SLC45A3, SLC4A11, SLC51A, SLC6A19, SLC6A20, SLC75A1, SLC7A11, SLC7A6, SLCO2A1, SLCO2B1, SMAP1, SMARCA1, SMARCD2, SMG5, SMYD5, SNAPC3, SOAT1, SOAT2, SPAG17, SPATA19, SPATA2, SPATA25, SPHKAP, SPTB, SPTBN2, SQSTM1, SRBD1, STIL, STK17B, STRA8, STX5, STYXL1, STYXL2, SUGP2, SULT1B1, SUN2, SUSD1, SYCP2, SYN3, SYTL4, TAB3, TANC2, TAPBP, TBC1D2, TBC1D22A, TBC1D30, TBCD, TBX18, TCEA2, TCTN1, TDRD6, TDRD7, TECPR2, TECRL, TELO2, TENM2, TENM3, TENT4A, TEP1, TERT, TET3, TEX52, TG, TGFBR3, THNSL2, THSD4, TIFA, TLL2, TLR3, TLR7, TMED1, TMEM100, TMEM106C, TMEM129, TMEM171, TMEM175, TMEM209, TMEM222, TMEM52B, TMEM63A, TMEM70, TMPRSS11D, TMPRSS2, TMPRSS7, TNFSF8, TNS1, TNS3, TOB1, TOX4, TPK1, TPMT, TPR, TRANK1, TRHR, TRMT11, TRPM6, TRPM7, TSGA10IP, TSHR, TSPOAP1, TTC21B, TTC3, TTC8, TTLL5, TTPAL, TTR, TUBD1, TUBGCP5, TUT7, UBAP2, UBE3D, UBN1, UGGT2, UMODL1, UMPS, UPK3B, UROC1, USB1, USHBP1, USP1, USP5, USP50, USPL1, VARS1, VEGFC, VMO1, VTCN1, VWF, WAPL, WDR46, WDR7, WDR72, WDR90, WHAMM, WNK2, WRN, WWP2, XPA, XYLB, YEATS2, ZBBX, ZBTB25, ZBTB7B, ZC3H13, ZC3H14, ZC3H4, ZCCHC8, ZDHHC16, ZDHHC24, ZFAND1, ZFAT, ZFYVE26, ZG16, ZNF182, ZNF292, ZNF382, ZNF398, ZNF518A, ZNF777, ZNFX1, ZSCAN29
Column: mmc5.xlsx-Table_S4-Unnamed_75

Genes (719): AAR2, ABCA12, ABCB8, ABCF3, ABCG5, ABHD10, ABHD11, ABHD12, ACADM, ACOT12, ACP2, ACP6, ACSBG1, ADAD2, ADAM15, ADAMTS1, ADAMTS20, ADAMTSL1, ADARB1, ADD1, ADGRB3, ADGRG2, ADPRH, ADPRM, AIRE, AKAP6, AKAP9, ALDH3A1, ALDH5A1, AMBP, ANKFY1, ANKRD12, ANKS3, ANKS6, ANP32E, AOAH, AP4E1, APBB1, APBB3, APOB, APOD, APRT, APTX, ARHGAP32, ARHGAP44, ARHGEF10L, ARHGEF16, ARID4A, ARMC9, ASAP1, ASAP3, ASB9, ASH1L, ATAD5, ATIC, ATM, ATP10B, ATP2B4, ATP6AP1, ATXN1, ATXN2L, B4GALNT3, BACE2, BAG4, BAIAP2L1, BAZ2B, BCO1, BFSP2, BLTP3A, BMP5, BNC1, BRD1, BRD10, BRICD5, BRINP2, BSN, BUB1, C10orf105, C11orf87, C16orf86, C8B, CAPN15, CASKIN1, CASQ1, CC2D1B, CCDC14, CCDC15, CCDC171, CCDC172, CCIN, CCM2, CCNA1, CCP110, CCSER1, CD151, CD163, CD40, CD83, CD93, CDCA7L, CDH17, CEBPE, CENPC, CEP290, CEP57, CEP89, CFAP251, CFAP299, CFAP410, CFAP65, CHAF1B, CHMP2A, CHMP4B, CHRM5, CHST12, CNGA4, CNMD, CNNM3, CNNM4, COG6, COL12A1, COL14A1, COL15A1, COL27A1, COL4A2, COL5A2, COL6A6, CORO1A, COX15, CPT1B, CPT2, CSF2, CST6, CTNNAL1, CTSA, CUBN, CUL4A, CUX2, CX3CR1, CYP17A1, CYP1A1, CYP4F22, CYP4V2, DAGLB, DALRD3, DBF4, DBH, DCAF17, DCBLD2, DCHS1, DCHS2, DDX20, DHTKD1, DHX34, DHX35, DICER1, DIPK2B, DISP2, DLG5, DLL1, DNAJB1, DOCK10, DOK2, DPP10, DPP3, DPYS, DRAM1, DRC2, DRC7, DSP, DTYMK, DYNC2I1, ECE1, ECHS1, EEA1, EGFR, EHHADH, EIF2B2, EIF2B3, ELK4, ELL2, ELOVL6, EMC1, EME1, EML1, ENPP6, ENTPD5, EPB42, EPG5, ERGIC1, ERN2, EVC2, EVPL, EXD1, EXO1, F11R, F13A1, FABP2, FADS6, FAM117A, FAM149B1, FAM151A, FAM81B, FAM91A1, FASTKD4, FAT4, FBH1, FBN2, FBXL18, FBXO34, FBXO47, FECH, FETUB, FGL2, FIP1L1, FKTN, FMR1, FNDC7, FNIP2, FOXF1, FOXM1, FRY, FUCA1, FUS, FYB1, G6PC3, GAA, GABPB2, GABRA6, GAL3ST3, GANAB, GAS6, GCC2, GDPD3, GEMIN8, GET4, GLP1R, GOLGA1, GOLGB1, GP2, GPAT2, GPATCH8, GPBP1, GPD1, GPD2, GPR176, GPR83, GRAMD1A, GRIP2, GSAP, HADHA, HCFC2, HECA, HELB, HFM1, HHIPL1, HIVEP2, HPSE, HR, HROB, HSPG2, HTATSF1, HTRA2, IGDCC4, IGF1R, IGF2, IGF2R, IGFBP6, IGSF3, IHO1, IKBKG, IKZF1, IL17RC, IL20RB, IL22RA2, IL5RA, ILKAP, INO80D, IPO4, IQCN, IQGAP3, ISG20L2, ISLR2, ITGA4, ITGB5, ITIH2, JADE3, KAT14, KCNH3, KCNK10, KDM3B, KIAA0586, KIAA1549, KIF11, KIF20A, KLF1, KLF11, KLHDC4, KLK6, KMT2A, KMT2C, KYAT3, KYNU, LACTB, LAMA2, LAMA3, LAMA4, LARS2, LBR, LCA5, LCT, LDLRAD3, LDLRAP1, LEPR, LIG3, LIPH, LMBRD1, LMOD3, LMTK2, LMTK3, LOX, LRBA, LRIG3, LRP8, LRRC42, LRRC59, LRSAM1, LRWD1, LSG1, LYAR, LYST, MADD, MAGI3, MAMDC2, MAML1, MAP1A, MAP3K12, MAP3K4, MAP7, MASP2, MASTL, MBOAT7, MCM3AP, MCM8, MCMDC2, MDM2, MEAK7, MED12L, MED14, MEGF10, MEGF6, MELK, MERTK, METTL25B, METTL3, MIDEAS, MIEF2, MISO1, MLLT6, MLXIP, MMP11, MMRN1, MOB3C, MOCOS, MREG, MRPL44, MRPS35, MRTFA, MRTFB, MSH4, MTCL1, MTMR12, MTMR4, MTMR9, MUS81, MYBBP1A, MYBPC2, MYO18B, MYO9A, MYPN, NBEA, NCKAP5L, NCOA6, NDC1, NDUFB5, NEIL2, NFKBIL1, NHSL1, NIBAN1, NKAPD1, NLRP3, NOD1, NOD2, NOL11, NOS2, NOTCH2, NOTCH4, NPHP4, NRAP, NRDE2, NT5C3A, NUGGC, NUMB, NUP133, NUP160, NUP188, NUP205, NUTM1, OGDHL, OLFM4, ORC2, ORC3, ORC4, OXGR1, OXNAD1, PAICS, PALD1, PAPPA, PAPPA2, PAQR5, PARD6A, PARD6B, PARP12, PARP14, PATJ, PCDH12, PCNX4, PCYOX1, PDCD6IP, PDE10A, PDE6A, PDIA5, PDXDC1, PELP1, PGLYRP2, PGM2L1, PHF3, PHLPP2, PIK3C2B, PIP4P2, PKD1, PKHD1, PLAA, PLB1, PLGRKT, PMFBP1, PNLDC1, POC1B, POLN, POLR3B, POLR3E, POSTN, PPA2, PPOX, PPP1R12A, PPP1R13B, PPP6R1, PRAG1, PRDM13, PRDM16, PREPL, PREX1, PRF1, PRIMPOL, PROS1, PROX2, PRR14L, PRRC2A, PRRC2C, PRRG1, PSAT1, PSMB1, PSMD13, PSPN, PTER, PTGR1, PTPN22, PUS10, PXMP4, QTRT2, RAB33A, RALGAPA2, RAPGEF1, RARS2, RASGRP4, RB1CC1, RBM44, RBM48, RBP3, RCAN3, RCC1L, RD3, RELCH, RESF1, RFX2, RFXANK, RGS18, RIC1, RIC3, RIF1, RNF17, RNF182, RNF43, RNFT2, ROBO2, ROS1, RPAIN, RPGRIP1L, RPN2, RRBP1, RTTN, SACK1B, SAMD11, SARDH, SBF1, SCAF11, SCARB1, SCCPDH, SCFD2, SCN10A, SCP2, SCUBE1, SCYL3, SDF4, SDK1, SDR42E1, SDR9C7, SDSL, SEC16A, SENP1, SENP6, SERPINA6, SERPINE1, SESN2, SFTPC, SFXN1, SH3BP1, SH3BP5, SHARPIN, SHOC1, SI, SIM1, SIRT6, SLC10A6, SLC16A14, SLC16A4, SLC17A5, SLC25A17, SLC25A35, SLC26A2, SLC26A7, SLC26A9, SLC27A2, SLC27A6, SLC2A2, SLC30A1, SLC33A2, SLC36A2, SLC38A8, SLC45A3, SLC4A11, SLC51A, SLC6A19, SLC6A20, SLC75A1, SLC7A11, SLC7A6, SLCO2A1, SLCO2B1, SMAP1, SMARCA1, SMARCD2, SMG5, SMYD5, SNAPC3, SOAT1, SOAT2, SPAG17, SPATA19, SPATA2, SPATA25, SPHKAP, SPTB, SPTBN2, SQSTM1, SRBD1, STIL, STK17B, STRA8, STX5, STYXL1, SUGP2, SULT1B1, SUN2, SUSD1, SYCP2, SYN3, SYTL4, TAB3, TANC2, TAPBP, TBC1D2, TBC1D22A, TBC1D30, TBCD, TBX18, TCEA2, TCTN1, TDRD6, TDRD7, TECPR2, TECRL, TELO2, TENM2, TENM3, TENT4A, TEP1, TERT, TET3, TEX52, TG, TGFBR3, THNSL2, THSD4, TIFA, TLL2, TLR3, TLR7, TMED1, TMEM100, TMEM106C, TMEM129, TMEM171, TMEM175, TMEM209, TMEM222, TMEM52B, TMEM63A, TMEM70, TMPRSS11D, TMPRSS2, TMPRSS7, TNFSF8, TNS1, TNS3, TOB1, TOX4, TPK1, TPMT, TPR, TRANK1, TRHR, TRMT11, TRPM6, TRPM7, TSGA10IP, TSHR, TSPOAP1, TTC21B, TTC3, TTC8, TTLL5, TTPAL, TTR, TUBD1, TUBGCP5, TUT7, UBAP2, UBE3D, UBN1, UGGT2, UMODL1, UMPS, UPK3B, UROC1, USB1, USHBP1, USP1, USP5, USP50, USPL1, VARS1, VEGFC, VMO1, VTCN1, VWF, WAPL, WDR46, WDR7, WDR72, WDR90, WHAMM, WNK2, WRN, WWP2, XPA, XYLB, YEATS2, ZBBX, ZBTB25, ZBTB7B, ZC3H13, ZC3H14, ZC3H4, ZCCHC8, ZDHHC16, ZDHHC24, ZFAND1, ZFAT, ZFYVE26, ZG16, ZNF182, ZNF292, ZNF382, ZNF398, ZNF518A, ZNF777, ZNFX1, ZSCAN29
Column: mmc5.xlsx-Table_S4-Unnamed_76

Genes (449): AAR2, AASS, ABCA12, ABCB11, ABCG5, ACAA2, ACAD10, ACOT11, ACOX1, ACP3, ACR, ACSF3, ACSL5, ADAM10, ADAM17, ADAM18, ADAMTS12, ADAMTS20, ADAMTS9, ADGRB2, ADGRG6, ADNP, ADORA1, AKAP9, ANKRD17, AOPEP, AP3D1, APOB, AQP8, ARFGEF1, ARFGEF3, ARHGAP29, ARHGAP31, ARHGEF26, ARID3C, ARID4A, ASB12, ASTN1, ATM, ATP10B, ATP13A4, ATXN7L2, BARX2, BAZ2A, BCO1, BCS1L, BICDL2, BLZF1, BOD1L1, BSDC1, C16orf90, C2CD2L, C7, C8B, CA12, CABP2, CACNA1G, CAD, CALCR, CASP6, CASP8AP2, CASS4, CCDC13, CCDC22, CCDC81, CCDC88C, CCKAR, CCNQ, CD180, CDC42BPB, CDCA5, CDH12, CDH13, CDK12, CDK5RAP2, CDKL5, CDON, CELSR2, CEP290, CEP350, CEP89, CERS3, CERS4, CFAP20DC, CGN, CIT, CLIP1, CLK4, CLPTM1L, CMKLR1, CNPPD1, CNTRL, COL10A1, COL16A1, COL4A6, COMP, CPT1A, CSGALNACT2, CSTPP1, CTH, CTNNAL1, CTNS, CTSS, CUBN, CYP1A1, CYP24A1, DARS2, DCAF1, DCAF17, DCAF6, DERA, DGKZ, DGUOK, DHCR7, DHPS, DIS3, DISP2, DLG5, DMBT1, DMXL1, DOK2, DPH2, DPYSL3, DPYSL4, DRC11, DSN1, E2F7, EDRF1, EIF4H, ELP2, ENPEP, ENTPD2, ENTPD5, EPB41L2, EPHA3, EPHX1, EPS15, ERCC6, EVA1B, EXO1, F8, FAAH, FAM169A, FAM193A, FAM194C, FASN, FCHO1, FER1L6, FHIT, FILIP1, FLAD1, FNIP1, FOXJ2, FREM2, FRYL, FYCO1, GAA, GAL3ST1, GALM, GATAD2A, GDA, GEMIN4, GGA3, GHITM, GIPR, GLE1, GLRA2, GMEB2, GPAT2, GPD1, GPRIN3, GRM5, GSE1, GTF3C1, HAUS5, HK3, HMMR, HSD17B7, HTT, HYOU1, IER2, IFT172, IGF2R, IGSF1, IGSF11, ILF3, INSRR, INTS8, IYD, JAKMIP3, KARS1, KATNIP, KCNQ3, KCNS3, KIAA1549, KLHDC3, KNDC1, L1CAM, LACTBL1, LAMA1, LAMA2, LCT, LIG4, LIMK2, LMF2, LOXL2, LPL, LPO, LPP, LRAT, LRCH1, LRFN2, LRFN4, LRP3, LRP6, LRRC18, LRRC56, LRRC7, LRWD1, LTBP2, LTF, MAP3K4, MAPK8IP3, MARF1, MAST4, MCM3AP, MDFI, MERTK, MET, MGA, MIDEAS, MMP25, MOCOS, MPP1, MPZL3, MROH2B, MRPL55, MRPS9, MSH2, MSH6, MTBP, MTRR, MYBPC1, MYCBPAP, MYG1, MYH11, MYO10, MYO16, MYO1H, MYO5C, MYO9A, MYOM2, NAGA, NAGPA, NBEAL1, NCMAP, NDFIP2, NFE2L3, NID2, NOC2L, NOC4L, NOTCH3, NPHS1, NQO2, NSMCE1, NUB1, NUP210, NUP210L, NUP85, OLFML2B, OPALIN, OSBPL7, OSER1, OTUB2, PACC1, PACS2, PARD3, PCM1, PDCD1, PDCD11, PDE1A, PDIA2, PDZK1IP1, PHF3, PHOSPHO2, PHYHD1, PIMREG, PIWIL2, PKD1, PLA1A, PLXND1, POC1A, PPAT, PPL, PPP1R3F, PPP4R2, PPP6R3, PPRC1, PRMT9, PROSER1, PROX2, PSME4, PTPN5, PTPRB, PTPRF, PTPRT, PWWP3B, PYROXD2, RAI14, RAPGEF5, RASL12, RASSF6, RAVER2, RBL2, RDX, RGS16, RHBDD2, RIF1, RMDN3, RNF32, RNF43, RPN2, RPRD2, RPS6KB2, RREB1, RXFP1, RYR1, SACK1C, SAYSD1, SBF2, SBNO2, SCN3A, SDC4, SDF2L1, SDK1, SEC16A, SEPTIN12, SERPINC1, SERPINI2, SETBP1, SFI1, SFSWAP, SH3TC1, SI, SLC10A6, SLC16A13, SLC16A5, SLC18A1, SLC1A5, SLC25A20, SLC25A34, SLC26A7, SLC35E1, SLC45A3, SLC46A1, SLC5A10, SLC7A6, SLCO4C1, SMPDL3B, SNAPC4, SNX31, SOCS3, SORCS3, SOX30, SPAG4, SPATS2L, SPINT1, SPTA1, SPTBN2, STAB2, STRN, SUN3, SVEP1, SYNJ2, SYNPO2L, SYT10, SYT5, TAB3, TAF6L, TBC1D9B, TBCB, TBL2, TDRD6, TDRD9, TEX14, TFAP4, TG, TIE1, TIPE1, TLR3, TLR6, TMCC3, TMEM116, TMEM170B, TMEM181, TMEM219, TMEM236, TMEM81, TMEM86A, TMOD4, TMPRSS15, TMPRSS7, TNC, TNFAIP3, TNK1, TP53BP1, TPK1, TPR, TRAFD1, TRAPPC11, TRIB1, TRIM36, TRIM45, TRPV6, TSHZ2, TTC23, TTC27, TTLL4, TULP4, TUT4, TXLNG, UAP1, UBAP1, UBASH3A, UGGT2, UMPS, URB1, URGCP, USF3, USP13, USP24, USP36, VIL1, VPS13C, VPS35L, WASHC1, WDR76, WRN, ZFYVE26, ZHX3, ZNF263, ZNF292, ZNF451, ZNF462, ZNF512B, ZNF638, ZNF667, ZSCAN20, ZUP1
Column: mmc5.xlsx-Table_S4-Unnamed_80

Genes (448): AAR2, AASS, ABCA12, ABCB11, ABCG5, ACAA2, ACAD10, ACOT11, ACOX1, ACP3, ACR, ACSF3, ACSL5, ADAM10, ADAM17, ADAM18, ADAMTS12, ADAMTS20, ADAMTS9, ADGRB2, ADGRG6, ADNP, ADORA1, AKAP9, ANKRD17, AOPEP, AP3D1, APOB, AQP8, ARFGEF1, ARFGEF3, ARHGAP29, ARHGAP31, ARHGEF26, ARID3C, ARID4A, ASB12, ASTN1, ATM, ATP10B, ATP13A4, ATXN7L2, BARX2, BAZ2A, BCO1, BCS1L, BICDL2, BLZF1, BOD1L1, BSDC1, C16orf90, C2CD2L, C7, C8B, CA12, CABP2, CACNA1G, CAD, CALCR, CASP6, CASP8AP2, CASS4, CCDC13, CCDC22, CCDC81, CCDC88C, CCKAR, CCNQ, CD180, CDC42BPB, CDCA5, CDH12, CDH13, CDK12, CDK5RAP2, CDKL5, CDON, CELSR2, CEP290, CEP350, CEP89, CERS3, CERS4, CFAP20DC, CGN, CIT, CLIP1, CLK4, CLPTM1L, CMKLR1, CNPPD1, CNTRL, COL10A1, COL16A1, COL4A6, COMP, CPT1A, CSGALNACT2, CSTPP1, CTH, CTNNAL1, CTNS, CTSS, CUBN, CYP1A1, CYP24A1, DARS2, DCAF1, DCAF17, DCAF6, DERA, DGKZ, DGUOK, DHCR7, DHPS, DIS3, DISP2, DLG5, DMBT1, DMXL1, DOK2, DPH2, DPYSL3, DPYSL4, DRC11, DSN1, E2F7, EDRF1, EIF4H, ELP2, ENPEP, ENTPD2, ENTPD5, EPB41L2, EPHA3, EPHX1, EPS15, ERCC6, EVA1B, EXO1, F8, FAAH, FAM169A, FAM193A, FAM194C, FASN, FCHO1, FER1L6, FHIT, FILIP1, FLAD1, FNIP1, FOXJ2, FREM2, FRYL, FYCO1, GAA, GAL3ST1, GALM, GATAD2A, GDA, GEMIN4, GGA3, GHITM, GIPR, GLE1, GLRA2, GMEB2, GPAT2, GPD1, GPRIN3, GRM5, GSE1, GTF3C1, HAUS5, HK3, HMMR, HSD17B7, HTT, HYOU1, IER2, IFT172, IGF2R, IGSF1, IGSF11, ILF3, INSRR, INTS8, IYD, JAKMIP3, KARS1, KATNIP, KCNQ3, KCNS3, KIAA1549, KLHDC3, KNDC1, L1CAM, LACTBL1, LAMA1, LAMA2, LCT, LIG4, LIMK2, LMF2, LOXL2, LPL, LPO, LPP, LRAT, LRCH1, LRFN2, LRFN4, LRP3, LRP6, LRRC18, LRRC56, LRRC7, LRWD1, LTBP2, LTF, MAP3K4, MAPK8IP3, MARF1, MAST4, MCM3AP, MDFI, MERTK, MET, MGA, MIDEAS, MMP25, MOCOS, MPP1, MPZL3, MROH2B, MRPL55, MRPS9, MSH2, MSH6, MTBP, MTRR, MYBPC1, MYCBPAP, MYG1, MYH11, MYO10, MYO16, MYO1H, MYO5C, MYO9A, MYOM2, NAGA, NAGPA, NBEAL1, NCMAP, NDFIP2, NFE2L3, NID2, NOC2L, NOC4L, NOTCH3, NPHS1, NQO2, NSMCE1, NUB1, NUP210, NUP210L, NUP85, OLFML2B, OPALIN, OSBPL7, OSER1, OTUB2, PACC1, PACS2, PARD3, PCM1, PDCD1, PDCD11, PDE1A, PDIA2, PDZK1IP1, PHF3, PHOSPHO2, PHYHD1, PIMREG, PIWIL2, PKD1, PLA1A, PLXND1, POC1A, PPAT, PPL, PPP1R3F, PPP4R2, PPP6R3, PPRC1, PRMT9, PROSER1, PROX2, PSME4, PTPN5, PTPRB, PTPRF, PTPRT, PWWP3B, PYROXD2, RAI14, RAPGEF5, RASL12, RASSF6, RAVER2, RBL2, RDX, RGS16, RHBDD2, RIF1, RMDN3, RNF32, RNF43, RPN2, RPRD2, RPS6KB2, RREB1, RXFP1, RYR1, SACK1C, SAYSD1, SBF2, SBNO2, SCN3A, SDC4, SDF2L1, SDK1, SEC16A, SERPINC1, SERPINI2, SETBP1, SFI1, SFSWAP, SH3TC1, SI, SLC10A6, SLC16A13, SLC16A5, SLC18A1, SLC1A5, SLC25A20, SLC25A34, SLC26A7, SLC35E1, SLC45A3, SLC46A1, SLC5A10, SLC7A6, SLCO4C1, SMPDL3B, SNAPC4, SNX31, SOCS3, SORCS3, SOX30, SPAG4, SPATS2L, SPINT1, SPTA1, SPTBN2, STAB2, STRN, SUN3, SVEP1, SYNJ2, SYNPO2L, SYT10, SYT5, TAB3, TAF6L, TBC1D9B, TBCB, TBL2, TDRD6, TDRD9, TEX14, TFAP4, TG, TIE1, TIPE1, TLR3, TLR6, TMCC3, TMEM116, TMEM170B, TMEM181, TMEM219, TMEM236, TMEM81, TMEM86A, TMOD4, TMPRSS15, TMPRSS7, TNC, TNFAIP3, TNK1, TP53BP1, TPK1, TPR, TRAFD1, TRAPPC11, TRIB1, TRIM36, TRIM45, TRPV6, TSHZ2, TTC23, TTC27, TTLL4, TULP4, TUT4, TXLNG, UAP1, UBAP1, UBASH3A, UGGT2, UMPS, URB1, URGCP, USF3, USP13, USP24, USP36, VIL1, VPS13C, VPS35L, WASHC1, WDR76, WRN, ZFYVE26, ZHX3, ZNF263, ZNF292, ZNF451, ZNF462, ZNF512B, ZNF638, ZNF667, ZSCAN20, ZUP1
Column: mmc5.xlsx-Table_S4-Unnamed_81

Genes (270): ABCA1, ABCA12, ABCC8, ABHD16B, ACADS, ACAT1, ACOT12, ACSF3, ACVRL1, ADAM17, ADCK5, ADCY3, ADIPOQ, AKAP9, ALDH9A1, ALKBH7, AMBP, AMFR, AOPEP, AP4E1, ARHGAP25, ARMC2, ASXL1, ATIC, ATM, ATPAF1, BATF, BCAR3, BICC1, BMPR2, BRICD5, C10orf71, C21orf91, CAPRIN2, CARD14, CASP8AP2, CASZ1, CCDC172, CD151, CD163, CD180, CD22, CDADC1, CDH3, CDHR3, CDYL2, CENPN, CEP128, CEP170, CEP290, CFTR, CHURC1, CLYBL, CNFN, COL4A1, CRH, CRISP2, CTRC, CTSF, CUL9, CUX2, CYP4F22, DAO, DCHS2, DELE1, DNAI3, DNTTIP1, DTHD1, DYRK3, ECEL1, EEF2K, EPHX3, ERAP1, ESPL1, EVC, EXO1, EXOSC8, F2, FANCG, FCSK, FLNB, FNDC7, FRMD4B, FSCN2, FYCO1, GABRQ, GALNT1, GCAT, GCDH, GCFC2, GCH1, GLDN, GLRA2, GNMT, GPANK1, GPD1, GRK1, GUSB, H6PD, HACD3, HEATR5A, HFM1, HIVEP2, HPS5, HSD17B12, HSD17B3, HTT, IGF1R, IKZF1, ILKAP, IQGAP1, ITIH4, ITSN2, IVD, JADE3, KCTD19, KIF13B, KIF5A, KLHL33, KLK6, LAMB1, LARS1, LARS2, LCAT, LDAH, LIPH, LRPAP1, LRRC18, LRRC32, LRRTM4, MAML3, MAP4K1, MELTF, MLLT11, MOCOS, MPZL2, MRM3, MRPL27, MSH3, MYO5C, MYPN, NID1, NLRX1, NOC3L, NOTCH2, NPC1, ORC2, PALS2, PAPLN, PARP14, PCSK1, PDXK, PHLDB3, PICALM, PIP4P2, PKD2L2, PKHD1, PLAGL2, PLAU, PLB1, PLK1, PMPCA, POLR1A, PPAT, PPP1R13B, PPT1, PRICKLE3, PRKCZ, PROSER1, PRRC2C, PRUNE2, PTGDR2, PTPN13, PUM3, PYGL, RABEP2, RAD51C, RARRES2, RASSF4, RBL2, RBP3, REV3L, RFX7, RIOK1, RIOX2, RREB1, RRP9, SCAPER, SCN11A, SCUBE2, SCYL3, SDHAF2, SEC31A, SECISBP2, SEL1L, SEMA3B, SEMA6C, SFXN1, SGPL1, SGSM2, SH3KBP1, SIRAL2, SLC10A2, SLC19A1, SLC19A2, SLC27A6, SLC39A8, SLC5A5, SLC6A19, SLC9A1, SLCO4C1, SOAT1, SOWAHB, SP1, SPINT1, SPTA1, SPTB, SRBD1, SREBF2, STAB2, STAG3, STARD3, STOX2, SYCP1, TARS1, TARS2, TCOF1, TDG, TESK1, TFEB, TFR2, THUMPD2, TLR3, TLR7, TMPRSS15, TMTC4, TNFAIP8, TOP3A, TPCN1, TRANK1, TRHR, TRIM42, TSC22D1, TSPAN10, TSPOAP1, TTC27, TTC3, TTLL4, TXNDC11, UBR7, UMPS, UNC5CL, UROC1, USP33, VPS13C, VRK3, VSTM4, VWA5B2, VWF, WNK1, WNT9B, XPNPEP3, ZC2HC1C, ZC3H7A, ZFHX3, ZFYVE26, ZMYND15, ZNF668, ZNFX1, ZRANB3
Column: mmc5.xlsx-Table_S4-Unnamed_85

Genes (269): ABCA1, ABCA12, ABCC8, ABHD16B, ACADS, ACAT1, ACOT12, ACSF3, ACVRL1, ADAM17, ADCK5, ADCY3, ADIPOQ, AKAP9, ALDH9A1, ALKBH7, AMBP, AMFR, AOPEP, AP4E1, ARHGAP25, ARMC2, ASXL1, ATIC, ATM, ATPAF1, BATF, BCAR3, BICC1, BMPR2, BRICD5, C10orf71, C21orf91, CAPRIN2, CARD14, CASP8AP2, CASZ1, CCDC172, CD151, CD163, CD180, CD22, CDADC1, CDH3, CDHR3, CDYL2, CENPN, CEP128, CEP170, CEP290, CFTR, CHURC1, CLYBL, CNFN, COL4A1, CRH, CRISP2, CTRC, CTSF, CUL9, CUX2, CYP4F22, DAO, DCHS2, DELE1, DNAI3, DNTTIP1, DTHD1, DYRK3, ECEL1, EEF2K, EPHX3, ERAP1, ESPL1, EVC, EXO1, EXOSC8, F2, FANCG, FCSK, FLNB, FNDC7, FRMD4B, FSCN2, FYCO1, GABRQ, GALNT1, GCAT, GCDH, GCFC2, GCH1, GLDN, GLRA2, GNMT, GPANK1, GPD1, GRK1, GUSB, H6PD, HACD3, HEATR5A, HFM1, HIVEP2, HPS5, HSD17B12, HSD17B3, HTT, IGF1R, IKZF1, ILKAP, IQGAP1, ITIH4, ITSN2, IVD, JADE3, KCTD19, KIF13B, KIF5A, KLHL33, KLK6, LAMB1, LARS1, LARS2, LCAT, LDAH, LIPH, LRPAP1, LRRC18, LRRC32, LRRTM4, MAML3, MAP4K1, MELTF, MLLT11, MOCOS, MPZL2, MRM3, MRPL27, MSH3, MYO5C, MYPN, NID1, NLRX1, NOC3L, NOTCH2, NPC1, ORC2, PAPLN, PARP14, PCSK1, PDXK, PHLDB3, PICALM, PIP4P2, PKD2L2, PKHD1, PLAGL2, PLAU, PLB1, PLK1, PMPCA, POLR1A, PPAT, PPP1R13B, PPT1, PRICKLE3, PRKCZ, PROSER1, PRRC2C, PRUNE2, PTGDR2, PTPN13, PUM3, PYGL, RABEP2, RAD51C, RARRES2, RASSF4, RBL2, RBP3, REV3L, RFX7, RIOK1, RIOX2, RREB1, RRP9, SCAPER, SCN11A, SCUBE2, SCYL3, SDHAF2, SEC31A, SECISBP2, SEL1L, SEMA3B, SEMA6C, SFXN1, SGPL1, SGSM2, SH3KBP1, SIRAL2, SLC10A2, SLC19A1, SLC19A2, SLC27A6, SLC39A8, SLC5A5, SLC6A19, SLC9A1, SLCO4C1, SOAT1, SOWAHB, SP1, SPINT1, SPTA1, SPTB, SRBD1, SREBF2, STAB2, STAG3, STARD3, STOX2, SYCP1, TARS1, TARS2, TCOF1, TDG, TESK1, TFEB, TFR2, THUMPD2, TLR3, TLR7, TMPRSS15, TMTC4, TNFAIP8, TOP3A, TPCN1, TRANK1, TRHR, TRIM42, TSC22D1, TSPAN10, TSPOAP1, TTC27, TTC3, TTLL4, TXNDC11, UBR7, UMPS, UNC5CL, UROC1, USP33, VPS13C, VRK3, VSTM4, VWA5B2, VWF, WNK1, WNT9B, XPNPEP3, ZC2HC1C, ZC3H7A, ZFHX3, ZFYVE26, ZMYND15, ZNF668, ZNFX1, ZRANB3
Column: mmc5.xlsx-Table_S4-Unnamed_86

Genes (24): ATP6V0A4, CCDC50, CLIC5, COL4A3, CRYM, ESPN, GRXCR2, HOMER2, ICAM1, KCNQ1, LRIG1, MYO15A, MYO1A, MYO3A, MYO3B, MYO6, NIPBL, OTOG, SLC26A4, SOD1, SRRM4, TECTA, TMPRSS3, TUB
Column: mmc9.xlsx-Table_S8-Unnamed_3; mmc9.xlsx-Table_S8-Unnamed_4
Caption: between different branches across 27 mammals the maximum parsimony method, related to Figure 1, **Table S8. Divergent sites in the hearing-related genes between different branches across 27 mammals the maximum parsimony method, related to Figure 1**  Table S8. Divergent sites in the hearing-related genes between different branches across 27 mammals the maximum parsimony method, related to Figure 1

Genes (24): ATP6V0A4, CACNA1D, CDH23, CDKN1B, COL11A2, COL2A1, COL4A3, DIAPH1, KCNQ4, LOXHD1, LRIG1, LRP2, MARVELD2, MKKS, MYO15A, MYO3A, OTOF, OTOG, PCDH15, SLC26A4, SLC26A5, TMC1, TSPEAR, USH1C
Column: mmc9.xlsx-Table_S8-Unnamed_6; mmc9.xlsx-Table_S8-Unnamed_7

Genes (22): ATP2B2, ATP6V0A4, CDH23, CDKN1B, CEACAM16, CHRNA9, CNTN5, COL11A1, COL4A3, DCDC2, ESPN, LOXHD1, MYO15A, NIPBL, OTOF, OTOG, PCDH15, PJVK, SLC17A8, TUB, USH1C, ZNF354A
Column: mmc9.xlsx-Table_S8-Unnamed_12; mmc9.xlsx-Table_S8-Unnamed_13

Genes (14): CDH23, CEACAM16, COCH, COL4A3, ESPN, LOXHD1, LRP2, MYO15A, MYO3A, NAV2, OTOG, SLC26A5, TSPEAR, WFS1
Column: mmc9.xlsx-Table_S8-Unnamed_24; mmc9.xlsx-Table_S8-Unnamed_25

Genes (7): COL4A3, LRP2, MYO1A, OTOA, SLC17A8, SLC52A3, TPRN
Column: mmc9.xlsx-Table_S8-Unnamed_36; mmc9.xlsx-Table_S8-Unnamed_37

Paper: PMC8980745 (part 28 of 35)
